Paper: PMC9209431
Gene lists read by software from the paper's tables and supplementary files (Rummagene). Names were converted to human gene symbols, whatever the organism studied; row order is not kept.

Column: 41598_2022_13569_MOESM1_ESM.xlsx-Table_S9-Table_S9_Somatic_SNVs_indels_in_patient_III_3
Caption: We identified a family with a high incidence of perihilar CCA (Supplementary Table **S1**)  Supplementary Tables
Genes (340): ACAA2, ADAM10, ADAMTSL3, ADGB, ADGRF5, AHCY, ALMS1, ALX1, ANK2, ANKAR, ANKRD12, ANKRD31, ANKRD34C, ANKRD49, ANKRD61, AP3M1, ARHGAP24, ARHGAP33, ARHGEF5, ARMH4, ASTE1, ASTN1, ATG10, ATG2B, ATP13A3, ATP13A5, ATP6V0A1, ATXN2L, B9D1, BANF1, BANK1, BAP1, BIRC6, BOD1L1, BORA, C2, CAMK2B, CARF, CBL, CBY3, CCDC120, CCDC39, CCDC66, CDH23, CDH7, CEBPZ, CEL, CENPF, CEP162, CFAP61, CFAP69, CHD2, CHD7, CHST12, CHSY1, CLDN12, CLUL1, CNTROB, COL12A1, COQ6, CSPG4, CTR9, CTU2, CXCR4, DCHS1, DDHD1, DENND5B, DEUP1, DGUOK, DLL3, DMXL1, DNAH9, DNHD1, DNM3, DNMBP, DOCK8, DPY19L3, DROSHA, DUSP7, DUT, DYNC1H1, E4F1, EIF4A2, ELOA, ELOVL4, EPAS1, ERBIN, ERCC4, ESYT2, ETNK2, EXOG, EXTL3, F13A1, F2, F5, FAM111B, FAM186A, FAN1, FANCF, FECH, FGFR2, FIG4, FILIP1, FN1, FOXL2, FOXP2, FPGT, FRAS1, FSIP2, FUBP1, GABRG1, GABRG2, GATA6, GOLGA4, GPAT2, GPR158, GRIA2, GRIA3, GRIN2B, GRIP1, GSAP, HDGF, HK3, HOXC8, HRG, HSD3B2, HTR1F, IBA57, IFT88, IGFBP5, ITCH, ITGA9, ITPRIPL2, JCAD, KBTBD6, KBTBD8, KCNA1, KCNH8, KDM3A, KIF13A, KIF1B, KIF26B, KIF4B, KLRF2, KNG1, KRT71, KRTAP13-3, KRTAP5-5, LAMC2, LAMC3, LEPR, LILRB1, LLGL1, LMNB2, LRIG1, LRP1, LRRFIP1, LYG2, LZTS2, MACO1, MAGEE1, MAGI2, MAST3, MBTD1, MCCC1, MCM8, MECOM, MED12L, MEGF11, MGA, MIA2, MINDY3, MOB3B, MRPS22, MTFR1, MUC16, MUC17, MYH7, MYH9, MYO18B, NDUFB11, NEK5, NELFB, NETO1, NEU1, NHS, NIPBL, NKX2-2, NLRP12, NOC3L, NOD2, NPTX2, NR3C2, NRBP2, NT5DC1, NTRK3, NUDT12, ODF1, OR10H4, OR1K1, OR4C13, OR4C15, OR51L1, OR56B1, OR5P2, PARP14, PAXBP1, PBRM1, PCDH15, PCDHB3, PCDHGA5, PCM1, PCNA, PCSK4, PDE3A, PDE3B, PDE4DIP, PHLDB1, PIK3CA, PIP5K1B, PKHD1L1, PLAAT5, PLCL1, POLR1G, POLR2A, POU4F3, PPARGC1A, PRAMEF2, PRDM2, PRKCI, PROZ, PRPF8, PRSS3, PRUNE2, PSMC2, PTPRM, PTPRQ, PURG, RAVER2, REL, RELN, RGMA, RNF213, RNF31, ROBO2, ROCK1, RPGRIP1L, RRBP1, S1PR3, SAP18, SBF2, SCN9A, SEMA4D, SERTAD4, SH2D4A, SIPA1L3, SIX3, SLC25A13, SLC4A4, SLC66A2, SLC6A5, SLF2, SMARCA4, SMPD4, SMURF1, SOS1, SOS2, SOWAHC, SPRY4, ST8SIA6, STAT4, SUPT16H, SYNE1, SYNM, SYPL2, TAF5, TARBP1, TDP2, TEK, TENM4, TFAP2A, TGFBRAP1, TGOLN2, THAP9, TJP1, TM4SF19, TMED7, TMEM169, TMPO, TMX4, TNFRSF11B, TNRC6B, TRIM22, TRIM36, TRMT13, TRPC3, TRPC7, TTC31, TTN, TULP1, UBIAD1, UBR1, UBR5, UNC13C, URB2, USH2A, USP54, USP9X, VASH2, VPS13A, WDR6, WDR62, WNK1, WNT3, ZBBX, ZBTB11, ZBTB48, ZCCHC12, ZFHX4, ZFP82, ZFP90, ZMYM2, ZNF142, ZNF200, ZNF205, ZNF207, ZNF318, ZNF337, ZNF425, ZNF438, ZNF443, ZNF513, ZNF519, ZNF567, ZNF638, ZNF654, ZNF667, ZNF711, ZNF830, ZZEF1

Column: 41598_2022_13569_MOESM1_ESM.xlsx-Table_S10-Table_S10_Somatic_SNVs_indels_in_patient_III_4
Caption: We identified a family with a high incidence of perihilar CCA (Supplementary Table **S1**)  Supplementary Tables
Genes (287): ABCA1, ABCA4, ACACA, ACSBG1, ADCY3, AFAP1L2, AGAP4, AGGF1, AHNAK, AIFM1, AK9, ALDH8A1, ALMS1, AMD1, AMIGO1, ANK3, ANKRD30A, AOC2, ARHGEF10L, ARPC5L, ASXL2, ATF6, ATIC, ATRN, ATXN7L1, B3GNT7, BACE2, BDP1, BEST1, BPI, C10orf71, C5, C6orf89, CATSPER2, CCDC83, CCKBR, CCNB3, CCSER2, CCT8, CDC42BPB, CDH1, CEBPZ, CECR2, CEL, CENPI, CFD, CLCN2, COL4A2, COQ3, CPA4, CSE1L, CSF2RB, CSGALNACT2, CUTC, CYP3A43, CYP4V2, DACT1, DDX42, DDX46, DENND3, DHRS7, DHX34, DIAPH1, DNA2, DNAH5, DNAH9, DPAGT1, DSCAM, DUS3L, EBLN2, EEF2, EIF4A3, EP300, EPG5, EPHX1, ERAP2, ERCC6, EXOSC8, EXTL3, F5, FAF1, FAF2, FAH, FAT1, FAT3, FCRL2, FGD6, FGFR1, FLG2, FYCO1, GALK1, GAPDHS, GAREM1, GCKR, GEM, GJA1, GLUL, GNA11, GOLGA6L1, GPC5, GPR151, GRIN1, H1-2, H4C16, HAX1, HCN1, HCN3, HMCN2, HOXA11, HS3ST5, HSD17B10, HSPA2, IBTK, IDO2, IFT122, IFT57, IGDCC4, INSRR, KANK4, KCNH7, KDM5A, KICS2, KLC2, KPLCE, KPTN, LGR4, LIN54, LIX1L, MAN1A1, MAP1A, MAP1B, MARK2, MARS2, MATR3, MED17, MEX3A, MIB1, MICAL1, MINDY4, MKI67, MOCS1, MUC17, MYC, MYH1, MYO10, MYO15B, MYO7A, NAV3, NBPF1, NDNF, NDST2, NDUFV1, NKX2-1, NOP14, NR2F2, NT5C3A, NUP133, NUP155, OR4D9, OR4N4, ORAI3, OTUD4, PAM, PANX1, PAPPA, PAX3, PBRM1, PCDHB3, PCDHGA1, PCNT, PHC3, PIKFYVE, PNLDC1, PPP4R1, PREX2, PRMT2IP, PRSS23, PSAP, PTPN4, PTPRB, PWWP2B, PYGL, QRICH1, QSOX1, RAG1, RANBP2, RASGEF1A, RASSF9, RBFOX2, RBM15, RCOR3, RGS3, RIN2, RIOK2, RNF180, RPL36AL, RUNDC3B, SAMHD1, SBSN, SCN10A, SDCCAG8, SETBP1, SGIP1, SI, SIK2, SLC22A5, SLC23A3, SLC25A53, SLC27A1, SLC2A14, SLC35F4, SLC3A1, SLC5A1, SLC5A2, SLC71A2, SLC9A1, SLIT1, SNRNP200, SNUPN, SPHKAP, SPN, SRPX2, SRRM5, ST6GALNAC2, ST8SIA4, SULT1C2, SYNGAP1, TAP2, TBC1D30, TCHH, TDG, TENM3, TEX261, TGM6, TGOLN2, TMEM132C, TMEM79, TNK1, TOP2A, TPD52L3, TRAPPC10, TRAPPC13, TRIOBP, TRMO, TSPAN5, TYK2, UGT1A5, VCAM1, WIPF2, WSB1, XCR1, ZBTB11, ZFHX3, ZFP64, ZNF107, ZNF117, ZNF184, ZNF208, ZNF23, ZNF254, ZNF257, ZNF407, ZNF43, ZNF431, ZNF443, ZNF462, ZNF473, ZNF493, ZNF518B, ZNF528, ZNF571, ZNF594, ZNF609, ZNF626, ZNF638, ZNF675, ZNF681, ZNF708, ZNF721, ZNF726, ZNF728, ZNF729, ZNF765, ZNF774, ZNF841, ZNF850, ZNF99

Column: 41598_2022_13569_MOESM1_ESM.xlsx-Table_S11-Table_S11_Somatic_SNVs_indels_in_patient_III_8
Caption: We identified a family with a high incidence of perihilar CCA (Supplementary Table **S1**)  Supplementary Tables
Genes (227): ABCC2, ABHD3, ACO2, ACTRT3, ADAM15, ADAM19, ADAM2, ADAMTS9, AGL, AHNAK, AIM2, AKAP9, ALK, ALMS1, ALPG, ALPK3, AMTN, ANKRD31, APBB2, ARFGEF2, ARID1A, ASH1L, ASPM, ASXL1, ATP7B, BAZ1A, BBS12, BBS9, BDNF, BRCA1, BTBD10, C3orf62, C6orf141, C8orf76, CATSPERE, CBX8, CCDC180, CCDC181, CCDC81, CCDC86, CD247, CDADC1, CEL, CFAP45, CHD7, COLGALT2, CPLANE1, CSE1L, CXCR1, CXorf66, CYP2A6, CYP2C8, CYP7B1, DCLK2, DNAH14, DNAL1, DUSP18, EIF2A, ELP1, EMC2, EPC1, ERAP2, ERMN, F13A1, FAM186B, FAM53B, FANCM, FCGR2A, FLAD1, FLNC, FMO1, FOCAD, FRG2B, FSIP2, FUT9, FYB1, GARIN4, GOLPH3L, GPAA1, GPC5, GPR158, GTSF1L, HDLBP, IDE, IGFALS, IGSF1, INPP5F, IQGAP3, IRS1, ITPRID2, IVL, JPH2, KCNA1, KIF26B, KIF4B, KLHL5, KPRP, KRT8, KSR1, LAMB1, LAMB2, LARP4, LETM1, LGR4, LMOD3, LRP4, LTB, LXN, MAML1, MAP3K3, MC3R, MCF2L2, MDFIC, MDN1, MEF2D, MET, METTL25, MON2, MOV10L1, MPZ, MS4A18, MTO1, MUC16, MUCL3, MYH3, NDUFS2, NEXN, NF1, NFRKB, NFU1, NLGN4Y, NNT, NTNG1, NUP155, NUP188, OR12D2, OR6Q1, ORC3, OTUD7A, PABPC4L, PAPOLG, PAPPA2, PCDHA8, PCDHGA10, PCDHGC3, PCLO, PCNX1, PGBD1, PIK3C2G, PIK3CG, PKHD1L1, PLA2G6, PLEKHM3, PNISR, POLN, PPIG, PRR32, PRRT1, PSKH1, PTCD3, PTPRQ, RBM10, RBM15, RBPMS, RC3H1, RELN, RGS4, RIPOR3, RMC1, RNF135, RP1, RPRD2, SAMD9, SAMTOR, SART1, SCAPER, SEPTIN1, SEPTIN10, SETX, SFMBT1, SLC10A5, SLC35A3, SLC37A3, SLC8A3, SOS2, SPACDR, SPTA1, SPTSSB, STIM2, SYNJ1, SYT16, TEP1, TICRR, TLE5, TLR9, TMEM169, TMEM230, TMPRSS12, TNC, TOPAZ1, TOX3, TPBG, TRAM1L1, TRHDE, TRIM72, TTLL4, TTN, UBE2E3, UGGT1, UNC5C, UNC5D, USP45, VCP, VPS35L, WHRN, WNT7A, ZBTB24, ZC2HC1C, ZNF23, ZNF257, ZNF33A, ZNF518B, ZNF551, ZNF564, ZNF654, ZNFX1, ZSCAN32
